Paper: PMC6374412
Source: Rummagene, which extracts columns of genes from supplementary tables. Genes are given as human symbols even where the study used another organism, and not in the table's order.

Column: 41598_2018_37898_MOESM3_ESM.xlsx-Supplementary_Table_S2_IR_vs_IC-gene_name
Caption: and 2588 mRNAs were significantly expressed in the IR vs IC group (Supplementary Table **S2**)  Supplementary Table S2
Genes (1600): CD86 SLC39A6 RIPK4 LNPK PPRC1 P2RY13 STOML1 CREBZF DYNLL2 SLC25A6 KLHL14 CISD3 MLX GCSAM NDUFS7 KGD4 COL4A6 MAN2C1 TSPAN12 USP37 LRP3 IMPA2 RHEX BUD23 POU2AF1 SEC61G TPM1 CYRIA RDX RPS17 TET2 GPR174 KDM1B VPS72 KYAT1 CDK13 CNN1 NFAT5 RBP2 ODF2L ETFA ADAM33 S100PBP IGFBP6 PLEKHG6 SGSM3 RPL22 COMTD1 CYP4V2 CD93 HAUS7 SLC10A7 PRSS23 TELO2 BRD4 S100A14 CNOT6L RNF44 MMP11 CELF1 EDNRA CTDSP2 INTS9 MRPL28 UBE2W SFN SNAPC1 NEBL ANGEL2 UTP18 JTB RBPJ CR1 LTB CD247 PSMG3 INPP5D C2orf76 C1QTNF5 COMMD1 ACADSB SEMA3B HIF1A MSH3 CARD14 LYRM2 CREB1 MRTO4 TSTD1 MAGEH1 GALE CGN PI3 CARF LTN1 WDR74 HELZ TSPAN2 ARPC4 BRD7 SDF2L1 HOOK2 NFIB BEX1 ZBTB47 AGFG1 DYNLRB1 LRRC8C PRKCZ AP1S2 RPL26L1 ACACB SDK1 PTGES RPL23 RBMS2 ACTMAP MRPL16 FCHSD2 HMGCL SNX10 CYP1A1 MANSC4 GNLY DUOXA2 SLC16A5 SELENOS C6orf141 GDI1 ZNF280B PLD1 ZNF24 MISO1 SYNGR1 RABGEF1 LYZ TMEM87A INHBA HACL2 SLAIN2 BACH2 SLC15A1 ADGRA2 WRNIP1 LCP2 CEP85L RETNLB SKA2 REX1BD LDHD NCKAP5 VMAC RFK TRPC4 FBH1 MOGAT2 TRDMT1 MRPL50 MMP12 NUDT4 SYNRG RANBP9 ORC3 METRNL IL1A ADIPOR2 STX4 NR2F6 LCN15 CCDC85B RPL35A RBBP6 GPATCH1 PSMB4 IFI35 ETFB RBM25 NPR1 RASA2 ZNF213 GREM1 NTPCR APBB1 FABP6 CYSLTR2 ZNF573 SFTA2 CD59 LCOR SPA17 FBXW5 FADS3 HIVEP1 PHF6 LTO1 MTX2 BCO2 FBXO3 KMT2E PMVK ABCC2 ADCK5 EXOSC9 NCK2 ULK3 PCDHGA12 MRPS33 CYFIP2 CES3 CSGALNACT2 LAMTOR2 IGFBP4 NDUFA13 FAS DUSP19 ZNF26 AIF1 SMUG1 CHST15 TRIM15 ENTPD1 SERPINE1 PFDN5 PANK2 SLC25A38 MSL2 ADPRH NPL C1orf74 LRIF1 DDX11 GLUD1 ANXA6 PLK1 SH3BGR CMIP ACTG2 ENPP3 ZNF280D RND3 VWA1 CCDC102A NSMCE3 INO80D NT5C URAD JOSD2 FAM167B SOWAHD TTLL5 RAB24 KRTCAP3 BLOC1S4 MFSD6L PPM1A PLA1A CREB3L4 RPS19BP1 GABARAPL2 TRAPPC5 MPLKIP NDUFC2 SFTPD NUBP2 ID1 REPS1 HNRNPA2B1 CLEC2B DMPK SFT2D3 CSF2RA DECR2 PNKP CRTC2 NUDT14 TARS3 VMP1 IGF2BP2 CBL RASD1 CEP295 MPDU1 SP4 DIAPH2 MBNL3 EMC10 GPKOW GORASP2 NAF1 REG3G KDELR2 INSIG1 TPCN2 EPB41 KLC4 POLE2 ITGB8 GGACT NKIRAS2 COMMD9 HOXD4 ARF5 SNRPE ARPIN PPARA GEN1 KANK3 PSMC2 TSEN34 TCF4 KCNK5 SCNN1A GRK4 TSLIG3B CHCHD10 NOS2 MTCH2 DPH5 SELPLG GSDMD PSME3 SAP130 TMEM205 ABCA1 SACK1B RALGPS2 TAPT1 C6orf47 TLR9 IMP3 GATAD2A TM4SF1 LIX1 UGT2A3 TADA2A ELK4 LETM1 QSER1 TM4SF4 SEC11A H2AC19 RGL2 AHI1 CLEC7A ABHD17A EHF APCDD1 FOXN2 SDHA CENPH PAX6 SFR1 DPT CTSC EDN3 KCNQ5 PTGS2 PLGRKT EMILIN1 IGSF10 ZC3H12C WDR76 RSL1D1 PPP1R12C MAP2 PEX11G PKD2 SNF8 B3GALT6 TSR2 PEMT CHCHD1 CAPZB WASF3 GALC ZCCHC3 WNT5A REP15 CTU1 RPL13 TIMCC SUMF2 MRPL14 RHBDD3 CPT1B GP2 MYO7A AEN RRAD ZNF316 TOMM7 ENGASE GPRIN3 NME1 LY9 MSRB1 THAP1 SDS CHMP1A SKA1 GPC1 TERF2 NDUFA1 SF1 ASL ANO5 NDUFB5 CRHBP NADK2 MBD1 CCL22 SLITRK6 TMEM204 SOAT2 RASAL2 TMOD3 GASK1A BCL2L2 NR1H4 ITM2C ARID2 NAGS PEX16 SERPINB5 COL5A3 GFOD2 TMEM80 FOSL1 BCL2L14 TMEM154 ITM2A L2HGDH ATP5MC1 METTL25B DHDH ZBTB2 C1orf53 SLC25A3 HLA-DMA B4GALNT2 ACTC1 GPR183 ANGPTL4 ABCC5 CHMP4C SLC30A7 PRPH ORC4 MPG C21orf91 AP1S1 CDCA4 RAD18 RHOA PARP8 PDCD5 PRDX5 MED11 ATP5MC3 BLVRA AOC3 RBM38 GIMD1 IFNLR1 GPR15 RAPH1 CCR2 PAG1 CDK5RAP1 SFI1 CLGN COPS5 PROCR CYB5A TSPAN13 PLEKHA1 GPAT4 PARP10 TRAT1 GCNT3 CPXM2 ALG12 ISCA2 ARHGDIB ATP6V1H BBLN APBB3 MPHOSPH9 PEBP1 DCP2 RHOT1 KIAA0753 SSH3 SAMD3 ENTPD5 MLEC TSLIG3C KMO SLC25A23 ETS1 PNMA1 NDUFB4 PTS CD180 PRDX4 MRPL20 PRELID2 STK3 WHR1 MPV17L2 VAMP8 CCDC25 TXNRD3 PRR15 DYNLL1 SPOCK3 ELOA NELFE UQCRQ ZNF274 LIPG MIDN FN3KRP ACY1 ZDHHC15 SGO1 PCBD2 FOS STAT1 SERTAD1 CSF2RB PCDHGB5 OSBPL9 SRSF4 NPAS2 HYPK USP25 PYM1 SLC39A1 MRPS34 RPF2 ATOX1 LEMD2 ZP3 SKA3 GOLT1A UBE2C SMARCAD1 FAM181B ADPGK NDUFS6 P2RY14 P3H4 TAF2 UBE2V1 BHLHE40 SAMM50 CLDN5 CD84 ZC3H13 CNTN1 MED8 CCNB3 OR51E1 FAM219B FAM174A BRI3BP MAPK4 SPINK1 GDPD3 TRADD ITGA8 ELMO3 EMC6 GPX3 CHID1 TOX3 CNPY3 CDK5RAP3 FCSK KIAA0040 GLCCI1 XPR1 TP53 GRPR NELFB CKAP4 DCLRE1B CHRNA9 MACIR WAC MAGED2 TSPAN17 CREB3 MECR POPDC2 PSTK GRHL3 HSPH1 CD44 MAVS APOA4 LYPD6 C1orf162 E2F8 HPS6 HES6 PTH1R UBA5 MEF2C TAB1 CCDC51 TAMALIN XAF1 MRPS15 ERCC6 MATK ZBP1 MPHOSPH8 BID CLEC14A PPARGC1A REL SPCS3 BARD1 RPL22L1 CD1A LRPAP1 AMZ2 PCDHGB4 PRRG1 FUBP1 VILL CREB3L2 FBXO11 MEX3D RPS12 SASS6 MCL1 GMPPB PAX5 EREG MMP13 RSPRY1 LSM6 C3AR1 ETV6 BCL2L11 KAT6A MASTL CRYZ ABHD14A BOLA1 GLG1 PLCB2 ZEB2 HLTF PSMD4 GINS3 MFSD12 SLC25A4 NUP62 DPY30 MYPOP NIBAN2 PRUNE2 FEN1 TPM2 MGMT NOP10 TOB1 TMA7 PGM5 COL8A1 CASP6 FCMR B4GALT5 TMEM86B B2M HEXA IL27RA ATF7IP2 TMEM9 COX6A2 PARM1 ABI3 TMED1 NDRG4 USP8 COX6C MYL9 OSTF1 MTERF2 LAMTOR4 EIF2B2 RABEP2 GPR52 SUB1 NDUFS5 RPL36A TARBP2 DVL1 TADA3 ZDHHC23 CDC42EP4 GAMT AMN NAT1 CYP2J2 H2BC12 EML4 ATP5F1D FOXP2 ZNF280C CRELD2 BRAF SYNE4 MALT1 NFKBIZ FAM222B UQCR10 NCBP3 GLYCTK COL5A1 NAT9 PSMC6 ISOC2 VPS9D1 PDCD6IP SCARA5 TLR10 TRMT5 NPAT SLC35A3 ZNF652 ANXA5 CD68 LRRC19 WIPF1 GGH CCDC181 FOXN3 POU2F1 CMKLR1 RC3H1 FOXP1 TMEM61 HOPX MAN1B1 HIVEP2 CKAP2L EXOSC2 KAT7 POLR2K SH3GLB1 HAND1 ITPKA CACFD1 MYBL2 COL4A1 SPP1 SLX9 FAM76B CBLB MRPS26 ERP29 TOR3A MTMR1 TRIB1 GATD1 RAB7A TRA2A NDUFAF5 UBE2G2 ACADL ACTN2 MARF1 S1PR1 CCR7 EP400 TECR PEX6 COL6A5 LMNA PSMB6 POLR3K SNRPA1 ANXA8 PCMT1 KLHL3 ABHD17B PPP1R15A AQP3 PICK1 C8orf33 CKM AP1G1 CCDC107 MLLT10 ALDH6A1 ZMYM4 SNRPA TUT4 BTBD2 C1orf21 SLC2A2 SMNDC1 PSD PLP2 ESRRA RPL34 OBSL1 GLOD4 RASGRP1 FMO3 ITGB2 MYO1E ABTB1 PLPP6 KAT6B MKNK2 ATG5 TRIM21 GHITM FCER1G GKAP1 ALDH7A1 RPL39 MSH4 NAGLU FLT1 PBX3 SPHKAP PECR PTAR1 ZNF70 AKAP11 FBLN5 MBD3 ZSCAN30 DNTTIP2 MED25 WNT9A ZNF276 PPP1R16A BORCS6 LFNG SCO1 CD109 OGFRL1 MRM1 TEPSIN TSPYL1 YDJC MBD2 PIK3IP1 MT-ND1 ERAP1 PRMT2 DNPEP RARRES2 USF3 MOB1A SLC66A3 ZFP30 CBR4 RCSD1 CDCA7 CHCHD2 UNC45A FAM131C PABIR1 AAGAB SEMA3G HYI BICRAL CX3CR1 CLDN4 NCOA6 MIGA2 SUMO3 KCNC3 MAFB KLHDC4 MORF4L2 B4GALT6 GZMA NOB1 IRAK3 ARRB2 ECHS1 S1PR2 COA6 HEXIM2 FDXR FPGS FABP1 UBA7 KRIT1 ALDH2 RFESD IFIT1 FIZ1 RWDD3 ERICH1 SLC30A4 COL14A1 SPAST MCRIP2 MADD TIPIN ST8SIA4 DKK3 RAD23A HNRNPH2 ACE2 LACTB RCC1L NKX2-3 CYRIB SF3B4 TTK PBLD FKBP2 MRPL40 SAC3D1 CNR2 GBP5 MTBP ERGIC1 FIS1 ARL15 MT-ND2 C19orf25 KLHL23 ACSL3 KCNJ2 NME3 CDKN2AIP PASK FXYD3 CTCF CCL25 EVA1A PCK2 SRSF9 BLOC1S2 PIK3AP1 GUF1 CSF3R TOMM6 UBE2G1 BPNT2 NTAN1 DIMT1 SORD BRCA1 USH1C TRIM6 PTPRJ MPPE1 TSPAN6 SS18 DENND10 SLC36A4 SLC38A10 NXF1 PLPP2 COX7A1 PPP1R9B RAPGEF4 ANTXR1 VDAC2 PGRMC1 ATXN7L3B CRELD1 ZNF740 NTNG1 LGALS1 PYGO1 RASL12 ZNF32 UBP1 GPR65 MESP1 C8G EXOSC6 HDC CUX1 LCAT KLHL2 MS4A2 HNRNPM PPP1R10 TIMM44 DSG1 GMPR NME2 SCAPER BNIP5 SLC4A8 VPREB3 ATP6V0C CCL17 DEK PNP COMMD4 RHOD SYNM PPP6R2 HHEX ISG15 SLC35F5 AFF2 SENP1 SH3KBP1 CD5L YEATS2 THBS3 GIMAP1 PRAP1 ALDH16A1 RASSF7 ACAD8 LRAT LUC7L RPS21 TEX10 GPT SLC25A53 TIE1 SDR16C5 DDRGK1 ZGPAT ARL14 FBXO44 KRT15 ATF7IP RNF19A PLA2G12A GMIP NAAA TTC3 SLC25A29 RSL24D1 FLYWCH2 TRIAP1 SPNS2 GALNT8 TCF7L2 MED1 ANKIB1 SPATA6 KIF23 SMIM7 TMEM128 TMEM109 KATNAL1 FANCE CDC5L ACAD9 CHST9 FAM174C PTMA MGAT2 TMEM208 LIPA RRP1B UBE2L3 LAPTM5 SMIM8 RBM48 PARPBP NOP14 SLAMF6 EGR3 SAT2 SGO2 LBP COQ5 NTHL1 HYKK FANCM CXCL8 DPEP1 HINT1 TRAF3IP2 PLAC8 ARHGAP25 NIN RBP5 CCBE1 ALDH1B1 LAPTM4A SKIC8 RNF111 ZC3H14 GATA3 CISD2 CALCOCO1 CHRDL1 EFR3A PFKFB3 P3H3 HYAL2 PI16 SCML1 ZNF260 CAVIN3 STAU2 ACO1 ECM1 TMEM131 RPS23 MSRB3 AIDA GUCA2A AGPAT5 ADAM19 DSTN HES4 SOAT1 MYC MICOS13 NASP PFKFB4 ZNF827 EMSY BRMS1 FAM171B GLS CCDC34 ACP6 SLC25A34 ARPC5L STOML2 SP2 RSAD2 PAPOLG IKBKG KAT2B PPP1R3B EGR2 TYRO3 CUL4B PITHD1 DHX58 MORN2 CYSLTR1 ENO3 PPP1R14B MSN MED13 HSD17B6 AKAP5 C15orf40 SLC15A2 ALOX15 SEC24B SLC27A1 POLD2 RHOQ PDE6D SMARCD3 NT5C3A TREX1 VCAN ZDHHC7 CCDC127 STRAP CDH16 UBL5 KHK TMEM160 ARHGAP21 P2RY12 ANP32B POLDIP3 CYP2W1 USP7 TAGLN HOGA1 MPC2 PIK3R1 PRKCQ CPO AHCYL2 MTFP1 RHOU NHERF4 TEN1 C1orf54 LAMP3 MRPL54 H2AZ1 HPSE RNASEH2B KLHDC2 ACOX3 EZH2 ABRACL NDUFB2 UBXN6 GNAI2 RTRAF ATP6AP2 NAA10 PHTF2 CD1D TMEM82 PLD3 AS3MT OSGEP PHOSPHO2 ECD USF2 FLNC ST3GAL1 SELENOK YWHAG HVCN1 FBXL4 IL6R EIF2A CPSF3 B4GAT1 ZNF800 TAF3 C1QTNF7 RAD51D ARK2N SIX4 MTHFR EAF2 PMM1 SLC35F2 DES CYB561 CLDN23 OBI1 SCRN2 PTGES2 TMEM42 RNF180 SNTA1 TSPAN33 RABEPK KIF1C GALK1 CPEB4 IKZF3 SDHAF1 STYK1 SMIM11 GNA13 GLTPD2 CSRP2 BZW2 EPB41L3 FRMD1 IFT43 ATXN2 DOHH ENO2 ITIH4 IGSF23 SNRPB GGT1 NDUFA5 OLR1 CLDN10 CFD RNASE4 PCGF5 CNOT11 RNF135 ATP1A2 B3GALT2 PEG3 TENT5B ZNF22 SUOX UBE2I EML3 AMPD3 GALNT7 TRAPPC2L PSMG4 PIGU CD151 PNPLA6 ADPRS PTP4A2 DKK2 RUNX1 DGKQ ETNK2 SSX2IP ENPP2 SOD1 TMEM134 RABGGTB ACSF3 PTPRH APOC3 TALDO1 NDUFC1 TIMM22 PRRC2C MS4A1 SPRED2 STYX TCP11L1 RNF185 C15orf61 TRAF4 IBA57 SUMF1 CLEC3B PDLIM3 IL11RA TIMM8A ANTKMT SLC67A2 FGF19 SLC10A5 TAF11 PSMB8 TNFRSF11A SOX9 HNF1B MLLT3 ISG20 MYCT1 MAP1LC3B UROD PCBD1 COL7A1 LRRC8B BST1 SMARCA1 PLA2G12B ABCB8 GALNT11 RSRP1 SWI5 ARFIP2 FKBP11 DUSP10 PDS5A XCR1 GTF2H5 TMTC3 PTPA EXD3 GSDMC UBR1 MRPL17 PHC3 PFDN6 ANKRD10 GSTK1 SLC16A1 ASF1B PIP4K2A C6orf62 PITPNB KCNN4 USP6NL ORMDL1 GNAI3 HSF2BP SLC25A44 STUB1 MAEA BCL11A BMP1 MZB1 ZMYND8 NRTN TRAF2 RBL1 TPPP3 PLCL1 TMEM98 IVD PRADC1 CCNI ADARB2 TNFAIP8 UBE2B LIMS2 SLC28A1 EGFL7 H2AC6 ROMO1 B3GAT3 SDSL KIFC2 CHMP2A CAMKV RNASE6 PTPN18 LSM5 VTA1 PGCKA1 SLC1A1 PHPT1 DNAI3 DENND4A SKP2 WSCD1 SPCS2 TSPO TKFC RPRD2 F5 MAPRE2 RPP25L GNB5 C9orf40 ACYP1 FAM168A C1orf35 DEPDC7 ATAD2 RRP7A TXNDC12 C2CD3 C5AR1 CCNT2 PKDCC DGAT1 PCCB ARPC2 B3GALT4 MT-ND4 POLR2E TBCA FGD6 MANEA ATG16L2 PNPO H2BC5 TBC1D5 TSPAN9 WDR89 PLEKHF1 DEFB1 SYNE3 PHF14 CXCL9 PDZK1 TOE1 ALDH18A1 MRPL44 ANKRD17 TRPM7 CRACR2B ALDH9A1 IGBP1 MSRB2 PGLYRP2 GATAD2B ZC3H6 IGFALS LMO3 HCFC1 SLC6A14 CHD2 AMT MAPKAPK5 BET1 TENT2 SMAD2 CIB2 NOAZFP RMI2 SLC12A9 GPS2 CHLSN NDC1 PATL1 HEXD EXOSC10 ACADS DDIAS PRRC2A GATA2 SCNM1 HDAC1 CD274 SMIM19 KIF18A UBC C12orf57 RENBP SCFD1 DIPK1B HAPLN1 ESCO2 SP1 CAPNS1 PRELP FST DACT3 MT-ND3 ACSS1 SLC16A3 PTBP3 PRR11 SARNP EIF4E3 RHPN1 GNG11 NYAP1 ALCAM KANSL1L MCAM STBD1 KCTD20 DEPDC1B PKIA SLC25A25 GUCD1 MAPK8 MTMR11 ACSF2 COX16 CHORDC1 SLC28A2 ADH5 RNF4 AGR2 SUSD1 KLHDC8B TMEM141 NLE1 MIB2 SMLR1 SNTB1 F2 TMED8 MBNL2 SCAF4 EIPR1 GPR19 RAPGEF5 SLC35A1 C9orf85 IL4R NOXA1 HRH4 PSIP1 PDGFA RBP1 LNPEP RCCD1 GPA33 ATP5MG UBTD1 CDC14A SMTN MRRF TMEM254 LHFPL6 TRIP6 NIT2 ELF1 MEF2B PYGM CYB561A3 RNF7 SFRP1 CD63 COX5A TMEM219 GPSM3 DMBT1 TST SLC30A10 H1-3 NDUFB3 HDAC9 DECR1 FCF1 GADD45G TLE4 SURF4 IKZF2 ASXL2 KCNMB1 RBBP5 NFKBID ENTPD8 ACOT8 SMPDL3A DUSP6 PSMA5 HSPB8

Column: 41598_2018_37898_MOESM4_ESM.xlsx-Supplementary_Table_S3_IS_vs_IC-gene_name
Caption: as 419 lncRNAs and 3283 mRNAs in the IS vs IC group (Supplementary Table **S3**)  Supplementary Table S4
Genes (2041): CARF SNRPD3 NAA10 CLCN3 SLC16A5 GLCCI1 MGAT4B NME1 REP15 H1-3 RAPH1 OLR1 ZNF106 EIF1 ACY1 TERF2 SAT2 CHST4 GDI1 SLC10A7 PKD2 SPPL2B EDN3 ZEB2 ASF1B FN3KRP GSTO1 TREX1 PTAR1 CHN2 MEF2C ACSF3 UBE2W RHBDF2 MFSD6L CPEB2 TOR3A TAB3 CCR1 TRADD MTFP1 COX6A2 BATF2 TBC1D8 PCDHGB5 ZNF22 NDUFB4 TMEM205 STAT1 AP5Z1 HDAC9 CREB1 CCDC112 ALDH1L2 DICER1 WIPF1 FYB1 NR1H4 BTG2 NOP10 TMEM80 INO80E TMEM129 TFEC MPDU1 XRN2 THOC2 GSDMD ZNF280B CYP1A1 FOSL1 THRB RPS19BP1 MRPL54 CHRD HINFP F5 ZMYND8 HLA-DMA DENND10 TOMM6 TIMM17B MAP4K1 SULF2 SAMM50 OASL NME3 GPRIN3 C22orf39 TYSND1 RFESD MTMR11 LIMS2 MAD2L1 CD101 RHOT1 PACRGL LRRC8C SMNDC1 RHPN2 SLC28A2 PLEKHG5 RHPN1 MSN GDPGP1 ZNF70 NPM3 DCTPP1 FOXP2 MPPE1 PPM1J IKBKG WRNIP1 POLR2E UGT2A3 MBD1 GLIS2 GRB7 TMEM82 FAS POU2F1 GPSM3 IKZF2 SFR1 ENO1 WNT9A ENTPD8 CCR5 SLC2A2 RENBP LAPTM5 S100A14 ELOA MMP16 RHEX RAB8A OTUD7A GALE CCT7 TOR4A F2 SLC25A29 CD9 DDT C8orf33 ADIPOR2 ABHD14A TYRO3 RBPJ PAPOLG FCHO2 SORD BID GPC1 LMO4 TRUB1 NOAZFP RSL1D1 KARS1 TPM1 ANKRD17 PDIA6 PTGES2 MRPL40 CLDN4 GPER1 CASC3 LTB TMEM61 GATD1 PRDX4 MT-ND4 LIN54 PGK1 CNOT11 TRPM7 KCTD12 NTMT1 VPS72 CES3 GNA11 LSM1 PRR15 NDUFA8 ACADSB ACSF2 PPP6R2 POLE2 CD40LG RPF2 SKA3 HEPH LETM1 PSTK NCK2 WAC PIP4K2A CHLSN SLC30A1 TMEM128 MISP SYNE3 SGK1 TMEM208 DUSP10 KIF11 MAN2C1 SLAIN2 SLC4A8 SLC38A6 TPPP3 PTS SNRPE NCAM1 ATP6AP2 SLC39A6 ACAD9 LAPTM4A CYRIA SMLR1 RSPRY1 TBCD MOGAT2 CD274 RAB7B PIK3R1 UBA5 MET ELK4 FAM171B RPS23 NIBAN2 CA9 TMCC3 TMEM160 PTH1R SFTA2 PFKL ATG16L2 ABI3 SLC25A23 CCRL2 TFDP1 DELE1 PSMD4 IRF7 TMEM167A TUBGCP6 DES TRIM13 MRPS11 ZHX1 CISD3 SLAMF7 ASXL1 SRPX TTK PLEKHA1 CCDC34 RNASE6 ADPRH TSLIG3B TCERG1 PMM1 EIF2B5 CREB3L4 SNRPA ALDH1B1 HPDL PPARA ECM1 BLOC1S4 RNF157 GGT1 TCF7L2 ZDHHC23 ANXA8 PEG3 CLVS2 EVA1A MSL2 ADGRG3 KCNJ2 PARP8 CDC5L CTU1 HVCN1 GPD1 CDC14A RCSD1 ACTMAP MKNK2 C6orf141 FOXN2 MIGA2 PPP1R12C RHOQ MRTO4 CCNT2 ANTKMT RBMS2 RLF SLC16A6 ZCCHC3 COMTD1 FAM181B GPR22 GPA33 NCBP3 CD5L MYBL2 RNF4 LTN1 HRH4 KCTD20 INHBA NSUN5 GPR174 NR2F6 RAB24 MIB2 NHERF2 ANXA6 CDCA4 MARF1 PER1 POP5 HSDL2 ENTPD1 ZNF26 PPCDC ANXA5 ORC4 TPCN2 TXNL1 DERL3 MLX COL8A1 MICOS13 LEMD2 TIMM22 MCU PNP MRPL28 ACTG2 DR1 PTRH2 ARHGEF16 HES6 CGN HSD17B11 IKZF3 TIMM10B NDUFAF5 TXNRD3 B3GAT3 GNG11 CCNI KLF13 FCSK ABHD5 UBTD1 EMC6 PASK CMKLR1 AGPAT5 GADD45G ATG2B PARPBP EXOC7 PACS1 C1orf54 TOB1 TLNRD1 CCDC25 GPR65 PARP10 NUDT4 CPSF3 CKAP2L TELO2 FAM222B SLC16A1 ABLIM1 MED8 GNA13 SLC22A23 ETS1 CDAN1 SCNM1 SMIM7 STAU2 C1orf35 FBXO11 REEP5 ARID2 KIFC2 SELENOK WARS1 SSBP2 ICE2 ADAM19 FOXN3 CXCL9 VIL1 SLC10A2 BAP1 PRRC2C TMOD3 H2BC12 VRK1 SPATS2L CEP85L SH3GLB1 ACKR1 ACAD8 SATB1 CAPZB TRDMT1 C19orf25 CCDC107 MAP3K7 TXNRD1 F2RL1 TM4SF5 SMUG1 TARBP2 HIVEP1 FAM185A C12orf57 SH3BGR BRD10 CYBB UBE2C FOS METTL13 HNRNPA0 LDHD LGALS2 FPGS HIRIP3 MSL3 EGR2 CA7 IHH WDR4 SLAMF6 MRPL15 ISCA2 TMED10 OGFRL1 ATP6V1H KLHL14 SUOX POLR2F BRCA1 IMPDH2 ABCA1 SPOCK3 BBLN SMARCD3 B3GALT4 DIMT1 ACTN2 PKIA PRKCZ C9orf85 UQCC3 ZBTB16 COMMD1 AQP3 SLC25A34 CCL17 ATP5MJ FRMD4B MRPL17 CECR2 CEBPD RPS12 SLC36A4 TRAT1 TIRAP HSPE1 BAX MMP12 ECD ACHE C8G COPS5 CNPY3 TRAF3IP2 TSPAN17 NOPCHAP1 LYSET DCAF10 C1orf162 CTDSPL MBD2 USP18 MLLT10 UTP18 APOA4 LFNG ATXN7L3B RWDD2A DSG1 PARP11 MGMT ST6GALNAC6 NCLN SLC35A5 WHR1 IGFBP4 MGAT2 DNASE1L1 ARHGDIB SNAPC1 MDH2 ENO3 PPT2 SOAT2 LIPG SSX2IP LCN15 GCLM S1PR2 TXNRD2 CREBZF FADS1 UBC HES4 SPI1 EIF3H TOP2A CHKA NUDT18 AJUBA TBCA SLC9D1 TAGLN MEX3D ZNF133 CRELD2 PHLDA1 DIP2B RHBDD3 RNF19A BRI3BP TRIM4 EFNA1 GNLY CCL22 SNAPC2 ZNF32 CIDEC PROM1 WASF3 MRPS34 BTBD2 MAPKAPK5 FIZ1 IRAK3 PSIP1 MRI1 JOSD1 MYO1E LRAT SMAD4 ICOS UNC50 AKAP5 BORCS6 SLC30A7 LRRN3 PLD3 BCS1L PPP1R3G CNR2 NKIRAS2 SOX9 IFT43 CDK5RAP3 PHLDA2 GMIP ROCK1 P2RY14 STOML2 ZNF573 KIF15 DYNLRB1 SUB1 ZNF280C LRP3 RNF111 CSF2RB PLPP2 SMAD2 PLA2G12B TRAF5 APBB1 TALDO1 TECR ANGPT4 SMC6 ORC3 CCDC15 DYNLL2 FBXO44 TFF3 TRABD LENG9 TRIM44 CLEC4G CD44 IBA57 SEMA3G LRPAP1 EAF2 PCMT1 MTERF2 XCR1 PCK2 MIX23 CRELD1 ESRRA E2F8 CCL25 BRMS1 PPP1R16A RTRAF NOSTRIN TSR2 ARL14 DDX11 CSF3R ORMDL1 ADAM33 TMA7 COL4A6 RBM25 ACTC1 GPAT3 EXOSC9 SPNS2 CD59 MRPL14 LYZ CENPW SLC25A53 CTDSP2 CHCHD1 HSD17B6 TMEM109 NDUFB5 VWA1 COMMD4 CHD2 NUP62 TM4SF4 NIPBL ZC3H14 PFKFB4 ISG20 TIMM44 SKA2 DLGAP4 KMO TMTC3 NPAS2 ST3GAL2 CISD2 SLITRK6 FEN1 VMAC TGFB1 SLC39A1 SNRPB MFSD12 SPAST PRR11 SEC24B PRRC2A DUOXA2 RGL2 MIDN CDC42BPB COL4A1 USP6NL C2orf76 CLP1 GUCA2A TASL COQ6 SCNN1A CKS2 PSMG3 ATP1A2 P3H4 RPL29 TRIP6 POLG PPP1R15A SEC61G MBNL3 HSF2BP TMEM107 AMOT P2RX4 CPXM2 KANK3 PHF14 NR4A3 ZNF213 RABGGTB ACP6 FCMR DENND4A H3C6 MAPRE2 DBF4 SERPINB5 ARPC2 TCF19 IFIT1 MANEA DGAT1 CCNQ ENTPD5 PGCKA1 CSTF2T TIMM8A SPTSSA ZBBX B3GALT6 P3H3 ADGRA2 ERAP1 SLC66A3 MACIR GLTPD2 KLHL3 PKDCC NDUFA1 CX3CR1 MSRA USP8 TCIRG1 FKBP4 CD180 MCM2 H2BC5 SYNGR1 P2RX7 ZNF274 MANSC4 TMEM141 GUCD1 ACADS ALOX15 BACH2 SURF4 ERCC6 PBX3 ANP32B RELL1 IGSF10 C6orf62 TSEN34 RPS21 GPR183 RWDD3 ABHD3 MRPL36 TRAPPC5 STC2 KNSTRN TMED8 RABGEF1 USF2 RTCB EPB41L3 SPATA7 MYC SLC51A GPKOW TMEM45B EMILIN1 RNF121 UBE2G1 MRPS33 CAPNS1 DCLRE1B ATG4D MAEA RCCD1 SLC38A10 SSH3 PPP1R3D FCF1 DYNLL1 PHF11 MALT1 AIF1 EOGT TMEM268 GNPNAT1 CXXC5 LPCAT2 PRADC1 B4GAT1 GUF1 IP6K1 SELENOS PYM1 DNTTIP2 PIGM GTF2A1 CD93 FUT1 AP1S1 VDAC2 STRN GCSAM NCOA6 MAPDA MTBP PEX11B PHF21A AS3MT IL6ST ABCB1 IFRD2 NCKAP5 PTGES B4GALT5 SH3BP5 ECHS1 PKD1 ZNF800 ZNF71 SPCS2 PTCH1 PLEKHG6 HSPBP1 BCLAF1 HKDC1 TRMU SYNE4 KAT2B SLC6A19 RHBDL2 COX6C PPHLN1 RNFT1 SLC15A1 SLX9 TST RAB11B HOGA1 AGK RSF1 TMEM258 RBP2 CENPH RBM48 NAP1L4 PFDN5 RC3H1 PLCB2 ADAMTS15 PDE6D ADH5 RUNX1 SLC25A44 QSER1 GINS3 ZNF276 TBC1D5 KATNAL1 MT-ND3 SGO2 MT-ND2 COA7 REX1BD NDUFS6 NOXA1 KMT2E NTPCR JTB APOC3 MED13 SAC3D1 RASAL2 ID1 ENO2 KLHDC4 AICDA DNPEP PCBD2 BCL2L14 SOAT1 HMGCL KLC4 AOC3 PNKP NIT2 PSMB6 MESP1 LCP2 SGSM3 KRIT1 CCL2 PEBP1 TRIM6 MTMR1 UROD EGR3 NDUFAB1 SRSF9 BZW2 PPP1R9B RASA1 KHK SLC39A4 ABHD17B SPDEF CASP6 KANSL1L AKAP11 USP25 UBE2L6 SACK1B RPL22 ITGAL REPS1 SUMF1 MRPL18 RPL23 OBSL1 DZIP3 TENT2 PMVK PHC3 BHLHE40 ERICH1 FOXP1 MAN1B1 WDR76 EMB ADPGK MSH3 BRAF COX7A2 QDPR SLC38A9 EDEM2 PRPH TAF2 CD151 MMP11 RIPK4 RCAN3 CRHBP LTO1 APCDD1 FHL2 SH3KBP1 VILL SCAF4 ATP5F1D RNF44 EHF RHOU NAT9 ATP5MG RPP25L HYPK SLC7A8 ADAMTS1 MASTL CD68 PLEKHF1 AP1G1 ABCB8 PSMB4 NUDT14 MCRIP2 LHFPL6 MRM1 NECAB3 CFD IREB2 PSMB8 IDO1 APBB3 ZSCAN30 BROX CD2BP2 TAF3 SESN3 DPY30 PTPMT1 SLC35A3 GIMAP1 CRACR2B ERGIC1 WNT5A CROT IFNLR1 PTPN18 NKX2-3 ALDH7A1 CDK5RAP1 AGGF1 PPP3CB EIF2B2 MECR NPAT MRPS14 CHUK RSAD1 USH1C PYGB RHOA UGDH PRKAB2 CR1 GNG2 IL6R MAFB ISCA1 SMIM19 LMNB2 COMMD9 MMP13 RNASE4 MFAP3 TXNL4A ARPC5L IL1A TRAF2 SNRPA1 SLC25A3 SEMA3B DEPDC1B N4BP1 RPRD2 S100PBP LNPK STOML1 CHID1 SAP130 ZFAND2A AHCYL2 TOX3 COA6 AIFM3 CHFR GSDMC AHR MAP4K2 FAF2 NFIB THAP2 DROSHA PNPO LONP1 SLC35F5 MTMR10 SRGAP1 SWT1 MYO5A ZC3H6 DHX58 COQ5 ALG12 NDUFB2 ALDH2 AMT LIPA ASL DMPK TM4SF1 URAD SKA1 SKP2 ADPRS SNX10 SYNE2 CBL RALGPS2 RSAD2 LMO3 ANTXR1 RNASEH2C KYAT1 LRRK2 POLR3G ESCO2 HOXD4 EXD3 KCTD6 LSM5 PSMG4 HACL2 ZNF280D HNRNPH2 BST1 C21orf91 CIAPIN1 RHOD CD247 PI3 IFNE MRPS26 RPL39 FAM168A DHDH PLA1A TIMCC SLC5A9 DGCR2 C5AR1 TAF15 ACOX3 ASXL2 UBE2L3 C1orf74 KPNA1 RBM38 SEMA6D RANBP9 PSPH MTFR1 CLEC7A INPP5D SDHA SH3D19 CENPE BET1 PRDX5 NXF1 USP37 METTL25B IGBP1 CD86 SNF8 PEX11G KIF1C TANC2 THBS3 SEC62 NPR1 CUX1 IL27RA NDUFC1 TCP11L1 TSPYL1 SUPT4H1 TCAIM TOE1 IVD PTPRJ AFF3 MRPS28 EZH2 FAP RPL34 BLVRA ZFP1 CIAO1 FBH1 SNX11 SMIM8 PTBP3 SYBU TLR8 IMPA1 ETNK2 ATXN2 ATF7IP YEATS2 DND1 ST8SIA4 TPM2 JOSD2 SRD5A1 CDKN2AIP HLTF FBXO3 RPL35A EPHA1 SERPINB8 UBE2I MED25 ISG15 CCDC24 CYCS SYT13 ARK2N FANCM STX4 INSIG1 UBL5 COMMD3 MPLKIP ACOT8 ZBTB2 SPINK1 WBP11 CHST9 NSRP1 MPG DSTN TADA3 LUC7L GORASP2 KCNN4 GLOD4 CD2 LGR4 KIAA0040 ARHGEF39 TMEM131 VMP1 ARID5B CNN1 CDC42EP4 KCNQ5 NME2 SLC27A1 MEF2B ANKRD10 GSTM3 RPS6KA5 FZD5 IKZF5 SCARA5 GATAD2A TP53 IL11RA MTCL2 ZC3H12C SLC33A2 PDZK1 BPNT2 IMPA2 KDM1B ZPBP PAG1 PDE4B FUBP1 SPRED2 MTCH2 PAIP2 MANF NFAT5 TLE4 L2HGDH SIX4 FBXW5 ALKBH5 CHMP2A EIF1B C6orf47 LCOR GPX3 TMEM219 PTPRH TCF4 OBI1 CLGN FCHSD2 MSRB2 SF1 RBM26 MRRF TGIF1 SERTAD1 BICC1 CDK13 ABTB2 EPHX2 LSM6 EXT2 ISOC2 RP2 PTP4A2 GPATCH1 BCO2 CLCN2 PEX6 RAPGEF5 ANXA4 NSMCE3 TAP1 HNF1B ZNF740 MAPK4 TARS3 SERPINE1 SCML1 ZNF282 THOP1 LYRM2 AFF2 RGCC PROCR APC ENPP2 RAD51D FAM131C ZNF148 CAMK2D MYPOP POLR2K GZMA CD63 ZNF652 CXCL8 PRAP1 AGXT2 NOB1 UCP2 SFT2D3 BLOC1S2 NIBAN1 RPL7L1 AIFM1 EIF1AY SULT1B1 POLDIP3 PTMA TMEM86B KCNIP1 MIMS2 RBBP6 PRSS23 TUT4 EML3 MS4A1 GALC PLK1 ATP5MC3 CCDC181 MYH3 PLPP6 CSF2RA IL7R DEFB1 ATP5MC1 CAVIN3 BCL11A PTPA LIX1 GABARAPL2 GPRC5C TKFC DOLPP1 PIGU SLC35F2 TMEM100 ANLN PCDHGA12 ARAP2 RRS1 MS4A2 MCCC1 OSGEP GMPPB KCNMB1 ARHGEF6 ZMYM4 DHX38 FNBP1L WSCD1 GATA3 TET2 SEC11A SPATA6 UVRAG MAP1LC3B PRELID2 KLHL26 BICRAL CBLB MAP2 TSPAN9 ATP5ME PIK3AP1 ENGASE ADD3 NEBL PLGRKT MBNL2 XAF1 CYP2W1 BAK1 TMEM87A TENT5B LRATD2 RORA KRTCAP3 CD40 SAP18 TAB1 TSLIG3C SUMF2 USP7 CKM LY9 KGD4 TRIB1 FGFBP1 RUSC1 ALDH9A1 TM4SF20 HS6ST1 PRELP SFTPD FAM162A FABP6 METRNL RDX PIK3IP1 SNTB1 OTULINL FGF19 MRPL44 TSPAN6 RBL1 KIF18A WDR83OS RESF1 STYK1 CDKL1 ERP29 H2AC6 SUSD1 ITM2C SLC28A1 SLC5A6 DVL1 AP1S2 DDI2 TMEM154 GGH WDR6 NDUFV1 NELFE GPR52 PSD LAMTOR2 DLG5 VAMP8 MRPS15 NTHL1 IGFBP6 SENP1 BCAR3 TACO1 MPEG1 RPL26L1 PLD1 CUTA MLLT3 AK1 TSPAN33 EBAG9 ATAD2 AMN ALS2CL RSL24D1 RIN1 OR51E1 RASA2 SDF2L1 ZFYVE27 P2RY4 SP4 KLHL5 MYO7A RNF7 DCP2 LAMP3 PRF1 RWDD1 USP43 HHEX HPS6 NOS2 SLC19A3 BUD23 BTNL9 MOB1A C1orf21 HSPB8 DNAJB9 SLC51B CYFIP2 TADA2A MAVS SFRP1 CEP295 DOHH COL5A3 MPC2 NIN EXOSC6 ANXA13 AHI1 NDUFS5 TFF2 SPCS3 PAX6 ZC3H13 GMPR2 NLE1 MTX2 RNF2 EXOSC2 SDS RBBP5 CKAP4 ANO5 NDUFB3 ANKRD9 STRAP FLNC CNOT6L MYEF2 PCCB TRAPPC2L CHMP1A SERTAD4 B2M GALNT2 UBTD2 FABP1 GPAT4 CACFD1 PFAS DIPK1B RASD1 GATAD2B RPS17 GNA12 PSMA5 ABCC5 TRA2A SCUBE1 GOLT1A HRH1 SCRN2 AIDA ROMO1 CD84 CTPS1 ZNF622 RPL22L1 DPT CYSLTR1 RASSF7 PCDH10 RNF185 TMEM273 FAM219B CCDC71L GALNT8 ELK3 KYNU SLC16A3 SRSF4 SPN HAUS7 TCF7 TAF11 KDELR2 ARRB2 KLF10 PTGIS ANGEL2 CCR7 DACT3 MMAB ADGRE1 MRPL16 TIE1 TMEM98 CBR4 DMXL1 CELF1 HINT2 PNPLA6 FRMD1 EGFL7 DECR2 THOC3 DCUN1D1 IRF9 NELFB CARD14 ADAMTS13 SRPX2 MPHOSPH8 REL WDR70 SOCS6 ZDHHC7 CTSO FCER1G PI16 PRMT2 KLHDC2 IMP3 LAMTOR4 COX16 TTLL5 ARPC4 ABCF3 CREB3 FAM3A IFI35 INO80D NAT1 PABIR1 RAVER2 TSPAN1 TMED1 PLP2 ABCC2 SS18 LRRC8B RFK SELPLG IGSF23 TRAPPC4 RRP1B PDK4 PHTF2 PDE8A RAB7A IFNG PGRMC1 CSKMT PPM1F MAPK8 GNAI2 HPSE SYNM BRD7 KIF23 SLC25A4 ARHGAP21 TESPA1 NUBP2 CXCR3 COX5A AMACR GPT MRPL20 C1orf53 HDC EXOSC4 BOLA1 MX2 BCOR TOMM40L TOMM7 MAGEH1 CYB561 FXYD3 C3AR1 MRPL50 FAM13C EIF4E3 TMEM14A LIPH UBXN6 B3GALT5 GSTK1 CLEC3B CREB3L3 CYRIB MYCT1 NAAA CLDN5 ATG4A STUB1 GBP6 CD47 BNIP5 EMSY TTC22 MAFF RFX7 HNRNPM TBX21 PATL1 BARD1 ULK3 ACE2 CCNB3 FGD6 SLC37A4 PLCL1 IL4R TMEM204 STARD5 PANX1 SLC39A13 ATOX1 RABEP2 B4GALNT2 TAMALIN SWI5 RCC1L CUL4B MBD3 TSPAN2 TTC3 ITIH4 ID4 SDHAF1 BRD4 RASGRP1 P2RY13 C1QB KAT6A KLHL2 PTGS2 UBE2B ABHD12 NDUFA13 C15orf40 NOP14 RPL13 PSMC3 MADD GATA2 LRIF1 TMEM42 THAP11 PAPPA2 PPP1R14B SQSTM1 STX3 PFDN6 MPHOSPH9 ITGB2 SCAPER PEX16 HYI SFT2D2 SLC25A25 NIPSNAP3A ENTPD6 EIPR1 SP1 CCDC82 MAGOHB SDCBP2 CYSLTR2 MZB1 TLR10 ABI1 SNTA1 MCAM RNASEH2B P2RY12 HINT1 LGALS1 BCL2L13 ATP11C RAD18 EGR1 RARRES2 HIVEP2 TNFRSF12A MLEC TSTD1 ADCK5 SOWAHD TRIAP1 DPEP1 STK3 CCDC51 ACSS1 SCAF11 DEPDC7 REEP4 RMI2 GALNT11 TNFRSF11A MAPK9 MPV17L2 SGO1 TEX10 PHF6 SFI1 FANCE KAT7 GLYCTK GMPR PRKCQ PSMC6 LMNA GGACT UQCRQ DDRGK1 AMPD3 VTA1 HEATR5B RBP1 SLC67A2 SMIM11 SDSL RFX5 CLEC2B DEK PDGFA CD8A SRFBP1 FUT2 CIZ1 SASS6 SLC75A1 FKBP2 MSANTD4 SMPDL3B RETNLB SAMD3 UBE2G2 SLC12A9 DNAI3 AARS2 SYP NEDD8 STBD1 POU2AF1 CYP4V2 PPP1R3E ACYP1 GSK3B TYW3 TLR6 PDCD5 PECR IDH3B GALNT12 WDR89 SOD1 AGPAT4 STX2 TANK THOC6 EMC10 MATK ECSIT PPP2CB BCL2L11 FAM76B NANS ELF1 RAPGEF4 NTAN1 PPIG OAF SUMO3 BCL2L1 ITGA8 CNN2 PICK1 PYGO1 CYB5A HEXIM2 XPR1 CD300C CHCHD2 TMEM134 SCO1 ZNHIT2 FDXR PDXK CCDC88A EIF3D ALCAM PAK1 MIB1 ROGDI ZBP1 SERPINF2 EXOSC10 PHPT1 KIAA0753 ETFB PARM1 ENDOD1 USF3 KAT6B RPL36A TAF1C CHST15 UNC45A SYNRG TBC1D7 TRIM15 PYY INTS11 CCDC50 HSPD1 DEDD2 FAM167B TIPIN MED1 DUSP6 INTS9 PSMC2 OSBPL9 ITPKA GREM1 GTF2H5 COL6A5 PDS5A B4GALT6 COX7A1 SLC2A6 ANKIB1 SLC7A2 SP2 IL13RA1 NDUFA5 MCL1 HDAC1 H2AZ1 PLIN3 PANK2 EFR3A GHITM PAX5 PDCD1LG2 SMIM26 PPP1R3B EML4 MED11 NHERF4 TFDP2 SAV1 ANGPTL4 C1D CHORDC1 ASPA GALK1 TEN1 BCL2L2 SERP1 PEMT HYAL2 CYP2J2 HEXA NDUFS7 GNL3L SLC30A10 ZNF316 CTSC PYGM AAGAB FAM174C ZCCHC7 MAP10 HELZ SGIP1 CASQ1 TSPO PGLYRP2 RRP7A RPA3 MAX YDJC COL5A1 EDNRA TNFAIP8 MSRB1 SKIC8 C1orf50 CLDN23 FKBP11 HOOK2 WDR74 GREB1L KYAT3 C1QTNF5 NAGS FHL5 BCAP31 TRMT5 GNB5 ABHD17A COX5B RFXANK ABTB1 CCBE1 STYX FADS3 UQCR10 GPS2 ARPIN CPT1B HIF1A UBE2V1 CHCHD10 HEXD DIAPH2 MT-ND1 ACSL3 CRTAM ARFIP2 TIMM8B CSGALNACT2 NT5C P4HA2 SLC30A4 C15orf61 GFOD2 PSAT1 EIF2A CCDC85B ARF5 ALDH16A1 SMARCAD1 SETDB2 PLAC8 PHF12 AEN TEPSIN TSPAN12 KCNK5 WDR24 BMP1 COL7A1 ADI1

Column: 41598_2018_37898_MOESM5_ESM.xlsx-Supplementary_Table_S4-Target_official_symbol
Caption: groups compared to IC group, the screened results were presented in the Supplementary Table **S4**  Supplementary Table S4
Genes (69): FABP3 TNIP1 ZP4 TFCP2L1 CRYBB3 TMEM244 ZNF684 GNRH1 KDM6A SLC39A4 PIP5KL1 ASGR2 CYP1A1 S100A6 ZC3H7A PELI3 OTX2 DAZL LENG8 CLDN25 HSD17B10 SPOCD1 TMEM187 KPNA7 TLR8 WDR88 OC90 EFR3A TNFRSF11A ENTPD1 CD84 HMGB2 RPL39 CD48 PNCK FYB1 TCF4 PROK2 HEPACAM2 IRAK3 LAMB3 ALPK1 OLAH PLAC8L1 IL18RAP NLRP9 RPSA NPPB ABCA1 FAM170A SMARCA1 MAGEB3 UXT MYCBP2 LCP2 TRIM26 DPPA5 BCL2L10 ANAPC13 TRIM77 BTG4 DEFB121 RASAL2 AWAT2 S100A16 FOXR1 GALNT18 HBE1 MRC2
